Paper: PMC9376089
Source: Rummagene, which extracts columns of genes from supplementary tables. Genes are given as human symbols even where the study used another organism, and not in the table's order.

Column: 41467_2022_32530_MOESM3_ESM.xlsx-Source_data_for_Figure_1c-Unnamed_1
Genes (29): B3GAT1, B3GAT2, CES3, CHST11, CHST15, CHST3, CSGALNACT1, DSEL, EXT1, EXTL2, EXTL3, GAL3ST2, GLCE, HS3ST1, HS3ST3A1, HS3ST3B1, HS3ST4, HS3ST5, HS6ST2, HS6ST3, LIPE, PNPLA7, PRDX6, SULT1C2, SULT1C4, SULT2B1, SULT4A1, UST, XYLT2

Column: 41467_2022_32530_MOESM3_ESM.xlsx-Source_data_for_Figure_S3a-Unnamed_1
Genes (18): CHGB, CHST1, CHST10, CHST11, CHST12, CHST13, CHST14, CHST15, CHST2, CHST3, CHST4, CHST5, CHST6, CHST7, CHST8, CHST9, KLK3, SYP

Column: 41467_2022_32530_MOESM3_ESM.xlsx-Source_data_for_Supp_Fig4c-Unnamed_1; 41467_2022_32530_MOESM3_ESM.xlsx-Source_data_for_Supp_Fig4c-Unnamed_2
Genes (14): APLP2, AR, CD44, CSPG4, GPC3, GPC5, ITGB1, KLK3, NCAN, NRP1, SDC1, SPOCK1, TMEFF2, VCAN
